Paper: PMC10242988
Source: Rummagene, which extracts columns of genes from supplementary tables. Genes are given as human symbols even where the study used another organism, and not in the table's order.

Column: 40364_2023_506_MOESM1_ESM.pdf-3-Gene
Caption: 3% H2O2 for 5 min, the array chips were incubated with primary antibody (Table S**1**)  Additional file 1: Table S1. Antibodies used in western blotting and IHC. Table S2. IHC scoring criteria. Table S3. The target sequences and shRNA sequences. Table S4. Primers used in qPCR. Table S5. Clinical and pathological characteristics of NHL samples
Genes (22): AKT1 CHSY1 FUT8 FZD1 FZD7 GAPDH GNG7 KDSR KIF21B KNTC1 MAPK3 MSH6 PLAC8 PRKACA PRKACB PRKAR2A PRKAR2B SYT7 TCF7 WNT3 WNT5A WNT5B
